Gene lists read by software from the paper's tables and supplementary files (Rummagene). Names were converted to human gene symbols, whatever the organism studied; row order is not kept.

Genes (67): ACACA ACTB ANXA2 ARMC9 ATXN2L AZGP1 BLMH CAD CASP14 CAT CSTA DBT DCD DLAT DNAJA1 DNAJB6 DSC1 DSG1 DSP EEF1A2 FABP5 GAPDH H2AC20 HNRNPM HSP90AA1 HSPA5 HSPA6 HSPA8 HSPA9 JUP KPRP KRT1 KRT2 KRT9 MAD2L1 MCCC1 MCCC2 MOGS MYO1A NCCRP1 PC PCBP3 PCCA PCCB PCMT1 PLOD2 POLR2H RPS20 S100A7 S100A8 S100A9 SBSN SERPINB12 SLC25A5 SSR4 TF TMEM126A TMSB4X TPI1 TRAP1 TUBA1B TUBB UBA52 UBXN1 UNC119B YME1L1 ZFPL1
Column: 41594_2025_1483_MOESM9_ESM.xlsx-ED_Figure_1-Unnamed_10

Genes (130): ACACA ACTB AHCY AIFM1 AK2 AKAP8L AP3M1 APOA1 ARMC9 ASNS ATP1A1 ATXN2L AZGP1 BAG2 BLOC1S4 CAD CASP14 CCT2 CCT3 CCT4 CCT5 CCT6A CCT7 CCT8 CEP104 CEP97 CKAP5 COXFA4 CPVL CSPP1 CSTA DBT DCD DDB1 DLAT DNAJA1 DNAJA2 DNAJA3 DNAJB11 DNAJB12 DSC1 DSG1 DSP EEF1A1 EEF2 EMD FABP5 FAT3 FBXO31 GAN GAPDH GAPDHS H2AC20 HAX1 HNRNPF HNRNPM HSP90AA1 HSP90AB1 HSPA4L HSPA5 HSPA8 HSPA9 HSPD1 HSPH1 IK IRS4 JUP KDM1A KPLCE KRT1 KRT2 KRT6B KRT9 LYZ MAPRE1 MEI1 MRPL19 MYO1A NCCRP1 NDUFB10 NPM1 NR4A3 NUP98 PC PCBP1 PCCA PCCB PCMT1 PGRMC1 PIP PNPO POLR2J PPP2R1A PRDX2 PRSS3 PSMA6 PSMB1 PSMB2 PSMB5 PSMD2 RAE1 RPN1 S100A7 S100A8 S100A9 SBSN SEC61A1 SERPINB12 SF1 SLC25A3 SLC25A5 SMU1 SPEG SSR4 STUB1 SUCNR1 TCP1 TGM3 TIMM50 TUBA1B TUBAL3 TUBB TUBB4B TXN UBA52 VPS13A WDR77 YWHAE YWHAQ YWHAZ
Column: 41594_2025_1483_MOESM9_ESM.xlsx-ED_Figure_1-Unnamed_39

Genes (187): ACACA ACTB AIFM1 AKAP8L ANXA1 ANXA2 ARG1 ARL1 ARMC9 ATAD3A ATP5F1A ATXN2L AUP1 AZGP1 BAG2 BCKDHB BLMH C1QBP CAD CALML3 CALML5 CANX CASP14 CAT CCT2 CCT3 CCT5 CCT8 CDSN CEP104 CHCHD4 CKAP5 CLPB CPT2 CSTA CUL1 DBT DCAF8 DCD DDB1 DDOST DDX6 DLAT DLD DNAJA1 DNAJA2 DNAJA3 DNAJB6 DSC1 DSC3 DSG1 DSP EEF1A1 EEF1G EMD ENO3 FABP5 FBXO3 FBXO31 FBXW11 GAPDH GGT7 GLUD1 GRPEL1 H1-3 H2AC20 H2BC21 HAX1 HBB HNRNPM HSP90AA1 HSP90AB1 HSPA4 HSPA4L HSPA5 HSPA6 HSPA8 HSPA9 HSPB1 HSPD1 HSPH1 IRS4 JUP KRT1 KRT2 KRT6B KRT78 KRT9 LCN1 LRRC15 LYZ MCCC1 MCCC2 NCCRP1 NME1 NUFIP2 OSTC PC PCCA PCCB PCMT1 PGRMC1 PIP PKP1 PMFBP1 POF1B POLDIP2 PPIA PRDX1 PRDX2 PRDX3 PRDX4 PRDX6 PRMT5 PRSS3 PSMA3 PSMA4 PSMA6 PSMA8 PSMB1 PSMC2 PSMD2 PSME3 RBBP5 RPL11 RPL12 RPL18 RPL22 RPL23 RPL38 RPL4 RPL7A RPL8 RPLP0 RPLP2 RPN1 RPN2 RPS10 RPS14 RPS16 RPS18 RPS19 RPS20 RPS25 RPS28 RPS3 RPS4X RPS7 RPS8 RPSA RUVBL2 S100A7 S100A8 S100A9 SBSN SCO2 SEC61A1 SERPINB12 SERPINB4 SFN SKP1 SLC25A3 SLC25A5 SLC39A7 SPTLC1 SSR4 STIP1 TCP1 TGM1 TGM3 TIMM50 TUBA1A TUBA1B TUBAL3 TUBB TUBB2A TUBB4B TXN TXNDC2 UBA52 USP9X WDR5 WDR77 YBX1 YWHAB YWHAE YWHAQ
Column: 41594_2025_1483_MOESM9_ESM.xlsx-ED_Figure_1-Unnamed_68

Paper: PMC12170345
